Paper: PMC9758791
Gene lists read by software from the paper's tables and supplementary files (Rummagene). Names were converted to human gene symbols, whatever the organism studied; row order is not kept.

Column: 40001_2022_917_MOESM3_ESM.docx-1-Unnamed_0
Caption: Overall, data from **3**  Additional file 3: Table S1. Adjuvant treatment. Table S2. Univariate analysis of clinicopathologic factors associated with TIME markers. Table S3. Multivariate analysis of clinicopathologic factors associated with TILs. Table S4. Multivariate analysis of clinicopathologic factors associated with CD3, CD4 and CD8. Table S5. Multivariate analysis of clinicopathologic factors associated with immune phenotype. Table S6. Multivariate analysis of clinicopathologic factors associated with PD-L1. Table S7. Likelihood ratio test of TIME markers on survival
Genes (11): SCUBE2, MYBL2, AURKA, GSTM1, CCNB1, ERBB2, MMP11, BAG1, CTSV, CD68, GRB7
